Source: Rummagene, which extracts columns of genes from supplementary tables. Genes are given as human symbols even where the study used another organism, and not in the table's order.

Genes (14): BMP6 CXCL12 CYP2C9 ERN1 FCRL3 GSDMA HLA-B HLA-DRB5 NLGN4X NOAZFP PTPRD RYR2 SELP ZNF540
Column: main.nxml--GENCODE_id; main.nxml--Genes
Caption: 14 biological TB risk genes were successfully identified with a threshold score ≥ 2 (**Table 1**)  Biological TB risk genes according to the six functional annotationsHLA-DRB5CYP2C9PTPRDZNF540SELPHLA-BCXCL12ZNF330NLGN4XFCRL3GSDMAERN1RYR2BMP6

Paper: PMC9449755
